Paper: PMC11106897
Source: Rummagene, which extracts columns of genes from supplementary tables. Genes are given as human symbols even where the study used another organism, and not in the table's order.

Column: 43019_2024_Article_223.nxml-Table_2-Unnamed_0
Genes (14): CCL11, CCL19, CCL2, CCL20, CCL3, CCL4, CX3CL1, CXCL1, CXCL10, CXCL16, CXCL5, IL15, IL2, IL6

Column: 43019_2024_223_MOESM1_ESM.docx-0-Analytes
Genes (16): CCL11, CCL19, CCL2, CCL20, CCL3, CCL4, COMP, CX3CL1, CXCL1, CXCL10, CXCL16, CXCL5, IL15, IL2, IL6, MMP3
